Paper: PMC8484335
Source: Rummagene, which extracts columns of genes from supplementary tables. Genes are given as human symbols even where the study used another organism, and not in the table's order.

Column: 41598_2021_98144_MOESM2_ESM.xlsx-ST1-Unnamed_3; 41598_2021_98144_MOESM2_ESM.xlsx-ST10-Unnamed_4; 41598_2021_Article_98144.nxml--Nearest_gene
Caption: genes in the 500-kb flanking region of the lead SNP is presented in Table **S1**  Supplementary Information 2
Genes (18): TCF4, SPRY4, GBX1, MED4, IGFBP3, PRMT3, CHST1, BCAS3, ESRP1, THBS3, GAB4, CYP11B2, ERG, MUC1, DLGAP1, TKT, CACNA1D, SLC66A3

Column: 41598_2021_98144_MOESM2_ESM.xlsx-ST2-Unnamed_7
Caption: genes in the 500-kb flanking region of the lead SNP is presented in Table **S1**  Supplementary Information 2
Genes (11): ESRP1, TKT, TCF4, CACNA1D, SLC66A3, DLGAP1, MUC1, BCAS3, THBS3, GBX1, GAB4

Column: 41598_2021_98144_MOESM2_ESM.xlsx-ST4-Unnamed_4
Caption: genes in the 500-kb flanking region of the lead SNP is presented in Table **S1**  Supplementary Information 2
Genes (18): HTATIP2, GBA1, LYNX1, HCN3, THBS3, ITIH4, TKT, CIMIP5, SUCLA2, HLA-DQB1, ESRP1, GML, SLC66A3, MUC1, APPBP2, CHST1, ROCK2, HLA-DQA2

Column: 41598_2021_98144_MOESM2_ESM.xlsx-ST5-Unnamed_1
Caption: genes in the 500-kb flanking region of the lead SNP is presented in Table **S1**  Supplementary Information 2
Genes (13): LY6D, ASB10, TMUB1, GML, CYP11B1, ERG, ABCF2, GAB4, CYP11B2, GBX1, DLGAP1, ESRP1, AGAP3

Column: 41598_2021_98144_MOESM2_ESM.xlsx-ST9-Unnamed_3
Caption: genes in the 500-kb flanking region of the lead SNP is presented in Table **S1**  Supplementary Information 2
Genes (71): FGD4, MYO9B, LSP1, GRM5, INSR, SWAP70, PSMC3, ATP2B1, MTHFR, SLC44A4, CAPZA1, FES, UMOD, CACNB2, AMPD3, OR4X1, MTCH2, SEMA7A, PLEKHH2, PLCE1, CYP11B2, ENPEP, FRMD3, SV2C, ATXN2, SLC39A8, DNAAF10, HLA-DPA1, BAG6, TNXB, STN1, CYP17A1, LRRC10B, GPR20, PTPRJ, HOXA11, ARHGAP42, WNT2B, RGL3, HMGCS2, PGPEP1, FGD5, CUX2, LRRC7, NPR3, CASZ1, NR1H3, RPTOR, MOV10, NT5C2, SBF2, KCNK3, USP8, PLCD3, CACNA1D, FGF5, CABCOCO1, LRRC4C, CNNM2, ZNF831, EML6, APOE, HLA-DQB1, HFE, PRDM16, NOS3, L3MBTL4, FURIN, YES1, SLC12A9, ULK4
